Gene lists read by software from the paper's tables and supplementary files (Rummagene). Names were converted to human gene symbols, whatever the organism studied; row order is not kept.

Genes (1788): BLOC1S2, SLC39A7, APOBEC3G, GINM1, HSPA13, GJB7, FBXL17, MRPL33, MTAP, UBB, IKBIP, KCTD12, MCTS1, ADCY6, SACS, S100A11, FAAP100, METTL15, MRPL44, NDOR1, KIAA0040, PUS10, ARRDC3, DOCK4, MRPS9, MRPS15, COMMD5, ZFAND6, KATNBL1, CDK5, ZNF101, GBA2, PPP2R3B, SLC11A2, BTBD3, TMEM184B, CAMKMT, SLC60A2, ATG4B, ESCO2, PEX26, DAPK3, CFDP1, STC2, GCC2, APMAP, PDHB, DTNB, SNX29, AGGF1, FANCL, H2BC12, MINDY1, KIAA0753, POT1, SLC2A6, ZNF280C, RNF13, HYAL3, TMEM230, AIMP2, GGCT, ZNF701, NSUN6, LONRF3, H3C15, DNAJC25, ADAT2, ZC3H13, PRPSAP2, KLHL24, ERVFRD-1, ACVR2B, UBA6, TUT4, CAPG, NEDD1, TSPYL4, GPATCH1, ABL2, SLC9A8, TNFSF13, CYB561D1, MACROD2, PCGF2, SLC49A4, PPP1R10, DOLK, POLM, AIRE, CCDC107, SRR, STAM2, CMTR2, LRP12, ZNF544, PCIF1, FOXA3, EML4, SMDT1, FBXW7, APOM, SLC25A41, L3MBTL2, RTL8A, CYP2R1, EIF4G3, SAP30L, COX17, GLB1L, ZNHIT1, RNF121, EME1, STRADA, DCLRE1A, MORN3, UBE2E1, CKLF, HADHA, PLEK, HMMR, SFI1, GOLM1, ADH5, ZNF506, CDC20, NETO2, CASP4, NFKBIB, RGL2, NR2C1, STIL, ZNF230, HLA-B, BMPR2, AVL9, UTP25, HEXB, TCF19, ZNF43, CASK, PCGF6, JUND, SCYL2, P4HA1, BRI3, RAB3GAP1, ANAPC11, USF2, ZNF530, CHPT1, ERI2, RAP1GDS1, TUSC2, VPS33A, COXFA4, ZBTB17, SPIN4, SLC39A14, SNRPN, ELP4, TUBB, KLHL25, DCTN2, GCSH, GANC, TMEM126A, WDR55, NPTN, KDM4B, HLA-A, SNX11, FBXO28, TMEM147, SIKE1, RAB40C, GOLM2, HLA-DPA1, JMY, SURF2, SLC30A5, SNX14, PNPO, MDFIC, RP2, HSD17B12, C1GALT1C1, NUP210L, YIPF5, VCPKMT, CNTLN, CCNDBP1, RFX1, UBXN6, SAV1, TRMT1, TNF, IPCEF1, PIN4, RNF135, ZFP1, MSH5, OSBPL8, CCNB1, ZNF749, AP1G2, ZNF664, SMAD7, RGS16, JRK, ZNF100, ZNG1B, MAP2K4, KIAA1586, DNAJC13, TRMO, SCIMP, KATNAL1, TBC1D7, EPG5, PMVK, PGP, POLD4, TTC13, CCDC183, EDEM3, MANBA, ANKRD50, PIK3C2B, AFDN, BTN3A2, TNFRSF13C, TPST1, RRP7A, GPR176, SMPD4, ASAH1, HMOX2, PCDHGC5, DUS1L, GLMN, FUT7, INTS2, TDRD3, ZMYM3, CFAP184, ZNF823, CNNM4, RALA, PTGES2, CD68, PSMB9, LENG1, BRMS1, MRPL35, ADAT1, ABCD3, CSNK2B, R3HDM1, SIRT6, SAMD4B, ABHD12, ID1, MGAT5B, GFM1, CD27, LINGO3, BABAM2, ANKRD54, LSR, ZNF610, LONP2, APOOL, UBE2O, PEX2, TRIM59, ZNF253, FAM111A, NSMCE4A, ZNF431, SOX7, RIGI, DDIAS, HIVEP3, ZNF700, DDX11, CIMIP2A, HDAC8, ENKUR, MZT2B, ZC3H7A, TPGS2, ADAM9, CDKN3, MAP4K5, ASMTL, ZNF296, ABCD4, ALDH6A1, LCMT1, SDHC, TIGAR, SLC13A3, MRPS33, MRPL32, DHX35, POM121, SECISBP2, PAPSS1, SRGN, CORO7, CDK10, ZNF451, PAX8, XYLT2, SLC35B1, SPG11, MRPL54, TMED10, SLC43A2, TPGS1, ZNF583, BDP1, KIF4A, MICAL3, MOB3A, ZSWIM6, PSMA2, UPRT, SPDL1, INPP5K, DIS3L2, PLXNA3, PARS2, KANSL1L, CORO1C, PGK1, CSNK2A2, ALAS1, AP5Z1, MAP4K3, PDCL3, ARID3B, TRIM65, KCTD6, NREP, ERF, ZNF487, IRS2, ABI2, MTCP1, TIPARP, TAF2, TRIM26, EXO5, ATAD3B, EPDR1, WDR44, ZNF695, BIN2, USP43, IRAK2, CREBRF, CPSF2, ROMO1, CLASP2, RTF2, ZNF37A, NUDT9, PECAM1, TIMM44, GNL1, SIRT2, AANAT, CHMP2A, SIRT1, NRM, SIRT7, ARHGAP12, ACYP1, SOX11, HDAC4, ANKRD13A, DUS4L, MICU2, SGO2, LMO2, ABHD10, RFX7, PDE3B, TMEM217, INIP, GLOD4, ZNF559, RPL35A, TMUB2, MAP2K1, MVP, ZNF671, TMEM219, MCOLN2, MAST3, SPATA17, SERPINH1, AKT1S1, NAA35, ZNF57, DUS3L, PRR3, ZSCAN2, ZNF587, RAD17, EOLA2, GLO1, SNF8, GPHN, PNMA1, SGK1, TRIOBP, ACTR6, DEDD, UBE2C, BTAF1, CERS6, FAM174C, CTR9, DNAAF5, ZNF547, CNPY4, ACTN1, GPR63, ZSCAN30, IKZF5, UBA5, GFOD2, TAMM41, HTATIP2, FKBPL, AP2S1, ZNF256, NLN, TYW1, PRPF31, ARHGAP11A, ANKRD46, UPF3A, LRRK1, ERCC8, LYPLAL1, HELZ, PPP3CB, CPB2, ISL2, HLTF, SFMBT1, PPP1R3E, PLEKHF2, DUSP6, MTHFS, VPS11, SKIL, NDEL1, PIGQ, PIGT, HLA-DRA, COCH, PREPL, NFKBIL1, STX8, SPC25, PNRC2, MRPL10, RNF130, DYNLT2, GNPTG, MICB, MED31, TEX30, KLHL8, BRCC3, AP3S2, GOT2, NHERF1, PHF14, HSPA1B, ZNF302, ITGB1, TTC32, LDLRAD3, GPSM3, SPOPL, OPN3, WDR46, FURIN, MRPS18B, SLC35B2, ATP11C, ZNF407, FANCB, FNBP1L, DMAC2L, TEP1, RPAP3, ELK3, ACTR10, BRD2, LRFN4, PBDC1, TMCO1, XXYLT1, COX7B, SH3BGRL, C15orf40, NDUFA8, SLC30A9, PRORP, PSMD10, ITGB7, AGTPBP1, TMEM185B, ATMIN, ZNF525, B3GAT3, VMA12, PPM1L, RCOR3, PCYT2, COG5, ZDHHC17, MTERF4, ZNF714, C2CD2L, COG2, TAF5, AMFR, ABITRAM, NDUFA9, MSANTD4, FAM20B, NECAP2, KIDINS220, YKT6, ERMARD, ULK1, ZKSCAN8, IFI30, CHD8, LRCH3, MAGI3, CABIN1, PARP11, EXOC6, RAB27A, PTPN18, CACNB1, TRIM27, TNK2, SIPA1L3, NFIL3, NCOA3, CHMP4A, TAP1, ZNF616, DBN1, ALG10, SGTB, XKR9, TEDC1, MTHFSD, GCLC, SERGEF, UBTD2, HEXIM1, MALT1, SIRAL2, HEXIM2, MBOAT7, THEM6, WDR7, MED29, PLEKHA2, ZBED11, CDKAL1, ZIK1, COX10, PPP1R2, METTL5, EEF1AKMT3, OSCAR, KCTD7, CAPN1, B4GALT2, WHAMM, TRAK1, UBE2D1, CENPI, RNF20, TBCE, CSGALNACT2, KIAA1191, EXOC4, DHX34, THAP4, KCNK5, H4C16, ALMS1, MPHOSPH6, VPS53, ZSWIM3, ACAD11, RGMB, GALR2, RWDD4, RP9, ITFG2, EMILIN2, DHTKD1, TES, SEC61G, AGFG1, DBR1, PTPN4, NECTIN3, CTNND1, RNPEP, RSU1, PAF1, ING2, KIAA1328, USP32, TIMM23, ASCC3, ITPR2, NPC1, TUT1, AHCYL1, STK16, VPS26B, CENPH, GPAA1, HVCN1, FAM135A, CTTNBP2NL, PHF20, LMBR1, QSOX1, CRYZL1, SPATS2, ZNF564, VARS1, ACOT8, CDC42EP3, APTX, GPS1, NMRAL1, DPH2, ABHD16A, ATP13A3, HSDL2, PCMTD2, ZNF280D, RNF145, TRAPPC6B, SH3GL1, LIN52, ZBTB26, ATG4A, DFFA, ZNF507, SNURF, ZNF805, ZBED3, C2orf68, EMP3, ANLN, C22orf23, SH3PXD2A, PPIL3, MRC2, FUNDC2, SLC25A17, STARD4, TEAD4, ROBO1, NOL4L, CCDC14, FUNDC1, ABHD8, RRN3, POLR2H, TUBA8, CRYZ, ADCY7, ADHFE1, P4HB, EMC2, CCDC87, ZNF557, ZNF550, MRPL27, BIN3, TCF20, STK17A, NUP37, PSMB6, DYNLT1, SGSM3, MCCC1, EFCAB7, NCAPD3, SIK2, AOPEP, ADCY3, CEBPA, SIN3B, SKIC2, ZNF808, LYRM4, PPIE, PROSER3, DTYMK, CHCHD2, ZSWIM1, RNF216, PPP2R5D, MRPS31, ZBTB39, MMD, SNTB1, CCDC163, WWP2, CYTH2, UBQLN4, FYN, FBXL15, KLF7, MINPP1, FBXO3, FIGNL1, PMF1, MFHAS1, TRIB2, ABCF1, CISD3, NDUFAF1, TNRC6A, SLC61A1, MYG1, ATPAF2, CDKN2A, GPD2, COPRS, DMXL1, NDUFB7, PIK3R4, RIOX2, STK25, ZBTB34, NGDN, PBX1, RAB18, SPATA24, MCU, ZC3H12A, RNF181, ARHGAP19, CCNB2, ERGIC3, BRD7, SLC41A1, PHACTR4, RXRB, GGA1, ZNF780B, TTI2, NSFL1C, ZNF721, SLC26A5, METTL18, GPANK1, PDCD2L, HMX3, SLC25A29, SRA1, SYNJ2, QPCTL, ZNF69, SVIP, SLC30A1, AGPAT1, CSTF2, CEP120, CUL4B, PRUNE1, TMEM192, MAP3K12, MYO1B, COA1, ATG9A, UBXN2A, POLR2F, SMAD1, FBXW8, LMTK2, ETAA1, BCL2L2, MITD1, RAD51D, ZNF773, ZNF264, PITPNA, PSIP1, MRPL58, ARV1, IRF8, SCYL3, IGLL5, INO80C, GSTO1, ALOX12, TMEM203, SCFD1, LOC391322, ZNF586, SYMPK, MOSPD2, LGTN, RRP36, CFAP52, MRPL20, TAF6, SNAP23, RAB11FIP2, CAMSAP2, CLTB, AP4E1, CSNK1G1, DERA, ERCC6L, NR2C2AP, SOWAHD, LSM3, MFSD2A, SUCLG2, SS18, TINF2, KIAA0825, ATRN, ELL, UBE2M, SELENOS, BROX, SDHAF4, POLR3F, B3GALNT2, HERC1, B9D2, CLIC1, TPD52, SNED1, EPB41L2, ACOX1, EXOC3L1, CD248, METTL9, JAK1, YAE1, SOCS5, CRTAP, PTK7, CSPG4, TAPBP, MELTF, CFAP97, ZNF764, PSMC3IP, DUSP7, MTERF1, PEX13, ARHGAP5, TRIM46, GSTCD, MRPL30, AGBL3, TLK2, ZNF84, NUDCD3, KHDRBS3, DQX1, PRDX4, SNX32, MMACHC, PDCD6, TXNDC17, SLC75A1, ZNF197, KLRC3, WHR1, NANS, FAM117B, MED16, NSUN3, EFCAB14, ZNF709, METRNL, AASS, MED23, C17orf100, ACOX3, ANGEL2, ST3GAL2, HSPBAP1, SYNRG, SPATA2, RFNG, ZNF596, TAF10, MED7, BCL9L, DDTL, RABGEF1, DHFR2, SLC30A6, ZNF445, ZKSCAN4, IMMP1L, VASP, DHRSX, USP42, WDCP, SNRPD2, CTSZ, NUDT16L1, RNF170, IDS, CFAP70, THAP6, PSCA, ELMO2, TYW1B, CCDC124, LANCL2, TEKT2, ZNF227, KLHL20, ITGB5, KLF9, MYO1F, TRIM5, F2RL3, TMEM14B, BRWD1, SCLY, ZNF45, HLA-E, NDUFA5, NME2, CCT6A, SAR1B, PPCS, SPRY4, DIAPH2, RPAP2, AMER1, DNAJC19, RNPC3, ITCH, ATP6V1G2, DEXI, SUPT20H, PARP2, NUP188, SP140L, PPIL1, DDX52, TCFL5, DCAF10, TRAPPC11, BEND4, PDPK1, ZNF816, L2HGDH, CCDC82, ZNF627, MSANTD2, RMND5A, MINDY3, COQ10B, MFSD12, H2BC5, SNX12, ZNF786, CHML, ACVR1B, STMP1, KCNQ1, AK3, HEATR3, PHKB, ZNF606, VRK3, CDC73, RTCB, RPL26L1, MICOS13, SUZ12, NANP, ZNF814, TFPT, TCF7, EZH1, THNSL1, AHRR, AIFM1, TAF9, MORN5, ARNT, ABRAXAS2, UBE2E3, NDUFB1, SYNJ2BP, NAB1, ERCC1, TMBIM4, KLHL28, GPATCH2, VAMP8, KGD4, MTX2, RNF5, POP4, THUMPD3, PPA1, ITSN1, CENPW, ZNF747, IFI16, ZNF707, ITPRIPL2, TIPE2, LGALS9, IL17RA, ZNF804A, SURF1, AUNIP, MAGT1, DXO, GPN1, ZBTB44, CAAP1, KIFC1, VAMP7, RNF123, PMS2, RNASEH2A, ZNF546, LRP6, RNF2, NEIL3, RANBP2, ITGAL, SP2, TMEM39B, ASMT, RUFY2, DLG2, ZNF473, CPNE7, P2RY8, TRUB2, IDE, WDR48, ZNF134, TTC14, BEST1, STXBP3, MCCC2, CMPK1, CCDC93, GOT1, CMC1, TPBG, MFF, CCDC9, CDC37L1, PAX6, GPR132, CDK7, BMPR1A, POU2F1, KLRC4, SDCBP, ATAD1, KRCC1, ATP2A1, MIOS, MRM3, PPP1R15A, DDT, PPP2R2D, C1orf35, ZC4H2, ZNF549, NAB2, B3GALT4, GCNT1, PHKG2, HMG20A, ATF6B, KIF16B, MYDGF, GPX4, BRD10, ZFYVE26, CWF19L2, ID2, ZMYND12, NUP42, PLOD3, LAPTM4B, TBC1D17, CIC, ECT2, MARCKS, FIRRM, SNRNP35, TGFB1, PHKA2, AKAP17A, PPDPF, BTBD18, H2BC9, SRSF10, CCDC134, DHX40, TRAFD1, ITFG1, PLXDC2, DAG1, NDUFS7, PDZD11, CCS, DHRS7B, ZBTB43, ATRIP, ZNF519, ZNF486, SHQ1, HIGD1A, TEX2, ZNF672, PURB, TMEM87A, NAGLU, ARHGEF1, RARS1, RCHY1, B4GALT3, ZFP30, C12orf75, NSL1, SPRED1, ZNF93, ZNF14, GABARAPL2, CLEC9A, PFDN1, WBP2, EMC3, ZNF649, TNFRSF1B, ZNF613, TXN2, EPB41, NUDCD2, SIT1, CMC4, TTPAL, ZNF177, B4GALT5, TIAM1, HYLS1, ZNF521, HNRNPA1L2, PEX3, ARHGAP11B, FLT3LG, UTP20, HMGB3, UGT3A2, MYNN, DPY19L3, GCNT2, SMIM15, TSG101, ALYREF, ELOF1, SEMA3A, PEX19, APP, ZC3HC1, SUDS3, ARHGEF3, EHD4, SKI, RPS6KA3, DLG1, PSMD5, SLC25A1, NBN, HACD1, SPTLC2, CD99, FARS2, OTUB1, HMGN5, C10orf88, WIPF2, PPP2R1B, KDM3A, KCTD15, HPF1, HDIP1, CTU1, MRPS17, SELENOK, CRIPT, BORCS8-MEF2B, ZNF444, SLC35F6, PLIN3, LMBRD1, JRKL, SLAMF1, PPP1R7, SETD6, POLDIP2, ATP2B1, ANKRD12, CIPC, UQCC3, PPP1R18, BRIP1, DIMT1, NDUFB8, NDUFAF2, ZNF174, NFS1, GAPDHS, PPP1R27, SLC71A2, PPP1R3F, TASP1, ZNF580, PGS1, MIDN, ZC3H3, ZSWIM8, DONSON, HOMER1, SFT2D3, MED18, TYW3, PC, INTS3, CCHCR1, RYBP, EMD, ZNF160, C18orf54, XIAP, RMC1, SUFU, PPP2R3C, PYGB, ATL1, MTFR1, MED12L, INTS8, SCRN3, GAN, TSEN2, DENND5A, GORAB, ELP3, C19orf12, VPS54, SSBP4, PET117, TATDN3, DEPDC4, GNE, COQ4, OGFRL1, TRHDE, HROB, CPOX, LRIF1, ING5, NBAS, PCDHGC4, FOSL2, CALCOCO2, PLAUR, TAX1BP1, PLEKHG2, ZBED1, ZNF417, FLOT1, TLE5, AIDA, PSAT1, FMR1, DPY19L4, STAT1, ARB2A, RABIF, KIF18A, ACSF3, ZNF682, HDGFL3, MTG2, ZNF346, RNF24, DAXX, DRC9, SPRED2, ATG14, TAF1C, MALSU1, VPS52, CACNB4, UGCG, SOAT1, ATAD2B, TRMT11, TACC1, CCDC90B, DZANK1, SCML1, GMEB1, KCTD3, UNC93B1, PFDN6, SKA1, KBTBD2, ANKRD24, ISG20, KHDC1, TEN1, SLC25A24, PPFIA1, NDUFA12, STXBP4, RLIG1, SNTB2, RFX3, JMJD6, ACADSB, FXR2, ZKSCAN5, RFXANK, ZNF397, RGS2, TMOD3, SHMT1, ZNF614, SAMHD1, EHMT2, PPARD, TOMM7, TRNAU1AP, HMGXB4, CETN3, ZNF322, LAMTOR2, ASCC2, SLC35A2, VAC14, CCDC92, KIAA1143, PKD1, MCUB, FSIP1, PBX2, MDC1, MRPL48, TRIM39, FJX1, UNC5B, RARG, AURKAIP1, RASAL3, TMC8, AP3M2, SLC36A4, ZNF200, SLC7A2, VKORC1, HARBI1, ZBTB41, ARL15, MPZ, PHF6, PIGG, UPF3B, ATOX1, SWAP70, PAXX, CLSTN1, ZNF260, GMIP, COX11, DUSP14, CCDC66, PPIL2, LSM5, COX19, LCK, ABHD13, CNTRL, C19orf25, FAM227B, TMEM267, YJU2B, DLGAP5, DIPK2A, EIF2AK4, ZW10, NDUFS4, CZIB, NCKAP5L, RBKS, THAP1, ZNF91, C5orf24, ZDHHC13, ACCS, ZNF74, PIGB, ZNF618, FEZ2, OSTC, SNCA, CYP4V2, ZNF331, NAXD, OSBPL2, TBC1D20, ADCY9, NOC3L, ANPEP, ATP6V0A2, FRG1, NT5E, WDR87, METTL1, CDK2AP2, ZNF607, CMTM6, ICE2, COQ2, APBA3, SMIM8, C1orf198, LIG4, HSD11B1L, CEP55, KIF23, GNPNAT1, ANO6, SAMM50, WDR90, STAT5B, C5orf15, CYB5D2, DYM, FAM222B, SBDS, ZNF493, KCNN4, LAMP2, ALG13, PYGL, NHLRC2, MICA, EFR3A, TTF2, RIPOR2, ZRANB3, SLK, DPY30, VRK2, FHIP1B, APAF1, MRPS10, DCPS, GBA1, PIGA, VEZF1, SUGCT, PDK1, DMAC1, SDHAF1, RTTN, ANKRD33B, KANSL3, ZFP64, TSEN34, CNIH4, CLIP1, ZFTA, C16orf54, VPS26A, ZNF710, CHKB, TYK2, TSSK6, TM2D2, ZBTB40, RPS18, ZSCAN32, DCAF11, DBT, TMEM119, ZNF776, SERTAD3, RIPK1, STX5, LIMA1, RGP1, GAS2L3, RALGAPA1, SLC67A2, SDCBP2, ZNF480, ORMDL3, UGT8, MGA, ZNF254, ZNF443, PACRGL, TMEM50A, SLC25A6, ZNF71, METTL2B, OTUD3, ZNF718, USP31, ZNF738, DIAPH3, ABCB7, KLHL9, BLCAP, PACSIN3, METTL2A, MICALL1, PXDN, NPRL3, CLN8, DDAH2, KCTD16, EXOSC4, SNX13, PRIM1, EFCAB11, GNAI1, WARS2, VPS50, SELENOO, STAMBP, MTMR11, SLC23A1, LSM2, NEK4, EEPD1, ST6GALNAC6, ZNF85, PIGF, SUMF2, FBXO30, DIP2B, SAPCD2, ATRX, ZNF528, ZNF77, ZNF430, SATB1, TOR1AIP2, CCDC138, HOOK3, PPP1R11, KLHL26, STK40, FAM168A, ZNF765, REEP5, LIG3, RBM34, SMG1, ZNF708, EIF4ENIF1, PRCP, TAP2, IL9R, WDR11, SETDB1, NIPSNAP2, FLCN, WDR97, UEVLD, MRPL39, EXOC5, STAU2, XPC, PROCA1, ZNF224, AKAP11, KPNA5, DTWD1, FUOM, IZUMO4, CNN2, RPA2, MIIP, BRCA2, TOP3B, BMF, TUBGCP5, GJC1, ISCA1, TLE4, SAXO2, TMEM160, MXRA7, ZFP3, ZNF140, BCL2L13, PBXIP1, ARHGAP35, RFTN1, AP2A1, LACTB2, ZNF41, NEK6, MPLKIP, KCNK3, ADD2, RRP12, MCM9, BAG6, HMGA2, ZNF33A, TMEM41A, GPKOW, XPO7, SUCLG1, KRABD5, AARS2, ELP1, TOR1AIP1, USP21, TAF1, GTF2F1, ZNF609, IGFBP2, ULK3, ABHD5, LRRC46, CASP7, TMEM167B, TNNC1, FBRS, HAX1, DEMA1, PDP2, PLXNB1, TROAP, WDTC1, DIP2C, PAWR, ZFYVE16, SLF1, CLDND1, CIRSR, STX18, ZNF845, TSEN15, SEC22C, LYRM2, ZNF347, ASB6, TGFBR1, ARF3, LRRC75A, TSTD1, SLC35A3, TBC1D22B, ZNF83, MAGED1, DHX16, MTFR1L, ITGB8, ANKZF1, ITGB3BP, CENPA, NFYB, TAF12, ALKBH8, CASC3, CCDC121, NIF3L1, DCAF17, UXT, KCNK12, VPS25, PSPH, FBXO21, RELB, BRICD5, MED9, SMARCD1, ARMH3, YAF2, TUBB6, ZNF33B, ZNF775, PDCD2, TDP1, DCTN6, ARL1, SLC35B3, INTS12, REX1BD, ZNF737, HTATSF1, NDUFB4, TTC21B, CCDC97, TSR3, KPNA2, WDR47, NT5C3A, COPS7A, ACAA1, DAAM1, MST1, CHM, CDIP1, ERI1, SLC4A7, TMEM91, MATCAP2, ATG4C, MED25, ZNF674, AZI2, GTPBP8, LY75, INPP5F, TCAIM, RAD50, KRTCAP2, ECHS1, MORF4L2, MTR, C6orf47, FKBP7, HEG1, RBMXL1, SMG6, EIF2AK1, SETD4, MTIF2, GINS3, PIK3R3, ATG13, KYAT3, H3C14, EHBP1, HSPA1A, SLC9A3, SPPL2A, CAT, MGAT4A, PRRC2A, SHBG, SLC39A8
Column: mmc1.xls-RS411_SEM_common_H3K79Me2-SEM_only_n_1974
Caption: (Figures 1B–1D). We identified 603 gene targets that met all three criteria (Figure 1D; **Table S1**)  Table S1. MLL-AF4 ChIP-Seq Target Genes in RS4;11 and SEM Cells, Related to Figure 1

Paper: PMC3607232 (part 6 of 8)
